Paper: PMC3488004
Gene lists read by software from the paper's tables and supplementary files (Rummagene). Names were converted to human gene symbols, whatever the organism studied; row order is not kept.

Column: 1471-2164-13-182.nxml--Gene_name
Caption: in both studies compared to the only two representatives of the Late group (Table **8**)  Classification of genes common to Tian et al. and Hao & Baltimore studiesPTGS2CXCL1CXCL2IL6TNFAIP3NFKBIAIRF1ICAM1CCL20IFNGR2NFKBIERELBTNFAIP2TAPBP
Genes (14): CCL20 CXCL1 CXCL2 ICAM1 IFNGR2 IL6 IRF1 NFKBIA NFKBIE PTGS2 RELB TAPBP TNFAIP2 TNFAIP3
